Source: Rummagene, which extracts columns of genes from supplementary tables. Genes are given as human symbols even where the study used another organism, and not in the table's order.

Genes (6): ATG5, ATG7, BCL2, MAP1LC3B, ULK1, YAP1
Column: 41419_2021_Article_3722.nxml--Gene
Caption: Green Realtime PCR Master Mix (Toyobo Co., Ltd. Life Science Department, Osaka, Japan). Briefly, **1**  Primers used for RT-qPCR assayYAPCATLMAP1LC3BULK1ATG5ATG7Beclin-1Bcl-2β-actin

Paper: PMC8105309
